Source: Rummagene, which extracts columns of genes from supplementary tables. Genes are given as human symbols even where the study used another organism, and not in the table's order.

Genes (100): ABCD3 ABL1 ABO ACSL6 ACSM4 ACTN1 ADA ADCY9 ADI1 ADPGK ALG10B ALOX5 ALPP AMACR ATP5F1E ATP6V0D2 BCAR1 BLVRB CA6 CAB39L CAMKK2 CBLC CCKBR CCL18 CD59 CHDH CHERP CHST6 CHSY1 CNGA1 CSNK1D CTSA CYP3A4 DGKZ EHD1 F13A1 FAS FASLG FLOT2 FXYD2 G6PC1 G6PD GALNT5 GNAS GPI GPX2 GTF2H3 HBA2 HGF HLA-DOB HNF1A HRAS HS3ST1 IKBKG IL13RA1 ITGAV ITPR2 LILRB3 LSM4 MAML1 MAPK1 MBOAT7 METTL2B MLYCD MTMR6 MUC2 MVK MYC NNT NPC1 OR13C4 OR14A16 OR1L8 PANK4 PATJ PIGL PKM PLA2G2A PLTP POLR2B PSMB7 RAB8A RAF1 RELN RPA1 RPS9 SAT2 SETDB2 SHH SLC26A7 SLC33A1 SMPD4 SRP9 STX11 SYNJ2 SYVN1 TLR3 TM7SF2 TUBB1 WARS1
Column: pone.0046887.s002.xls-GRASS_meta_p_0305-Genes_with_P_0_05_in_LKM_test; pone.0046887.s001.xls-GRASS_meta_p_0305-Genes_with_P_0_05_in_LKM_test
Caption: and none of the meta-analysis P values was significant after adjusting for multiple comparisons (**Table S2**)  Results of GRASS analysis in subgroups and in WTCCC GWAS dataset.(XLS)  Click here for additional data file

Genes (99): ABCD4 ABL1 ACSL3 ACTN1 ACYP1 ADCY3 ADCY9 AGT AKT3 ANPEP AP1S3 AQP1 ARHGDIB ATP1A4 ATP6V0A4 ATP6V0D2 AXIN1 CBLC CCL18 CCL28 CCL3 CCL4 CHRM5 CHST1 CHST3 COLGALT1 CTRB1 CYP2C9 DAPK3 DGKE DGKZ DUSP7 F5 FASLG FAU FCER1G FXYD2 G6PC1 GALC GMPS GPI GPX2 GSR GTF2H3 HBA1 HES5 HHIP HLA-DOB HNF4G HSPG2 IFNGR1 IKBKG IL15RA IL22RA2 INMT ITGAV ITPA ITPKB ITPR2 LPAR1 LSM4 MAN2A2 MDM4 MLH3 MYC NAGS NANS NARS2 NOD1 NOX1 NRAS OR13C3 OR13C9 OR8U8 PDX1 PKM PLA2G5 POLR2D PPARG PRKAB1 QPRT RAC2 RAF1 RELN ROBO2 SCLY SDC3 SEC62 ST3GAL4 SYNJ2 TAP2 TAS2R39 TFDP1 TP53 TUBA3E TUBB1 UBE2L6 XBP1 XRN2
Column: pone.0046887.s002.xls-GRASS_meta_p_0305-Unnamed_7; pone.0046887.s001.xls-GRASS_meta_p_0305-Unnamed_7

Genes (80): AARS1 ABCD4 ABL1 ACSL6 ACTN1 ADCY9 AKT3 AMACR ANPEP APP ATP1A4 ATP1B2 ATP2B1 ATP5F1B ATP6V0A4 ATP6V0D2 BCAS2 BMPR2 CBLC CCL3 CCL4 CD22 CD59 CHRM5 CSNK1D CTNNA2 CTSZ CYP2C9 DGKE DOCK1 EDNRA EXOSC6 FAS FASLG FGF13 FUT3 G6PD GAB1 GNAS GPI GSTO1 HHIP HLA-DOB IKBKG INPP4B ITGAV ITPA ITPKB ITPR2 LAMA3 MAPK1 MGAT1 NR5A2 NRAS NUDT2 OR11A1 OR1L6 OR1N1 PIGR PLA2G2A PML PNLIPRP2 POLR2A POLR2B PRPS2 RAC2 RAF1 RFXANK RPL23 SDC3 SEC11A SEC62 SEMA3D TFDP1 TLR7 TP53 TUBA3E WASL WWP1 YWHAQ
Column: pone.0046887.s002.xls-GRASS_meta_p_0305-Unnamed_8; pone.0046887.s001.xls-GRASS_meta_p_0305-Unnamed_8

Genes (76): ACSL3 ACSL6 ADCY3 ADCY9 AKT3 ATF4 ATP1A4 ATP1B2 ATP2B1 ATP5F1B ATP6V0A4 ATP6V0D2 AXIN1 CD14 CDC23 CDK2 CSNK2B DAPK3 DGKZ DNAI2 DNAJC5 EGLN1 EXOSC2 FAS FUT6 FXYD2 G6PC1 GNAS GSTO1 GSTO2 GUCY1A2 HGF HLA-B HLA-DOB HRAS IKBKG IL15RA IL22RA2 IMPDH2 KCNJ1 KLRC1 LPAR1 LTC4S MAPK1 NDUFB2 NLGN3 NMUR1 NOD1 NRAS OR10P1 OR1L4 OR52B2 PDX1 PHOSPHO1 PLA2G5 PLCD1 POLR2D PRPS1 PSTK RAC2 RAF1 RBMX RBSN RFXANK RPL11 SDC3 SGCB SRGAP1 TFPI TGFA TP53 TRAF4 UBA2 WASL XCL1 YWHAQ
Column: pone.0046887.s002.xls-GRASS_meta_p_0305-Unnamed_9; pone.0046887.s001.xls-GRASS_meta_p_0305-Unnamed_9

Genes (61): ACTN1 ADCY3 ADCY9 AKT3 ATF4 ATP1B2 ATP2B1 ATP6V0A4 AXIN1 CD14 CSNK2B CTNNA2 CUL3 CYP2F1 CYP2U1 DGKE DSC2 EDNRA FAS G6PC1 GAB1 GMPS GNAS GSTO2 HLA-B HNF1B IFNL1 IKBKG ITGAV KCNMA1 KLRC2 LAMA3 MAPK1 MLYCD MYO10 NDUFB2 NDUFS2 NOD1 NOX1 NRAS OR13A1 OR5M10 OR9G1 PLA2G2A PLA2G5 POLR2A RABEP1 RAC2 RAF1 REST RPL32 SPN SRC SSTR3 TAOK3 TGFA TNFSF11 TP53 WASL YWHAH YWHAQ
Column: pone.0046887.s002.xls-GRASS_meta_p_0305-Unnamed_10; pone.0046887.s001.xls-GRASS_meta_p_0305-Unnamed_10

Genes (59): ACSL3 ADCY3 ADCY9 AKT3 ANPEP ATP1A4 ATP1B2 ATP5F1B CCL28 CCL4 CD14 CDC23 CTNNA2 CYBB DUSP5 EGLN1 EPHX1 F2RL3 FASLG G6PC1 GAB1 GALC GNAS GP6 GRK6 HHIP HLA-B HRAS IFNGR1 IKBKG IL22RA1 INPP4B ITPKB KCNMB2 MAPK1 NDUFA2 NDUFS2 NEUROG3 NRAS NRXN2 OR1J4 OR2G3 OR4C46 PDE6D PLA2G2A PLA2G5 PML POLR2D RAC2 RHOG RPL34 SFRP5 SPDYC SRC SSTR2 TAP2 TGFA TP53 UBE2E1
Column: pone.0046887.s002.xls-GRASS_meta_p_0305-Unnamed_11; pone.0046887.s001.xls-GRASS_meta_p_0305-Unnamed_11

Genes (42): ADCY3 ADCY9 AKT3 ATF4 ATP5F1B ATP6V0D2 CASP7 CBLC CDC23 CDK2 CLDN7 CNGA4 CTSA DNAJB1 EDNRA ESPL1 FGF13 FLNB GNAS GUCY1A2 HRAS IFNGR1 IFNL1 ITPA KCNMA1 MAPK1 MVK NDUFA2 NRAS OR2G2 P2RX4 PLA2G2A PLA2G5 PLCD1 PRKAB1 ROBO1 RPS23 SOCS7 SRC STAM2 TGFA TP53
Column: pone.0046887.s002.xls-GRASS_meta_p_0305-Unnamed_12; pone.0046887.s001.xls-GRASS_meta_p_0305-Unnamed_12

Genes (39): ADCY3 ADCY9 ARHGDIB ATP1B2 ATP6V0A4 CACYBP CD14 CDK2 CLDN11 CLDN7 CROT DOCK1 FAS FCER1G FLNB GNAS GUCY1A2 HRAS IKBKG IL6ST KCNJ1 KLRC1 LAMA3 MAPK1 NDUFB2 NUDT2 OR10C1 OR1L3 OR4A16 P2RX4 PLXNA1 PML RAF1 RHOG SLC11A2 SRC TGFA TP53 TRAM1
Column: pone.0046887.s002.xls-GRASS_meta_p_0305-Unnamed_13; pone.0046887.s001.xls-GRASS_meta_p_0305-Unnamed_13

Genes (31): ADCY3 AMPD1 AP2A2 CD22 CD70 CDK2 CHMP2A CLDN11 CLDN4 GNAS HRAS IFNLR1 IKBKG MAPK1 NRAS OPRK1 OR1J2 OR1L1 PLA2G2A PLA2G5 PNLIPRP2 PPARG PPP2R5B PRKAB1 RAC2 SFTPD SPDYC SRC UBE2L6 WASL YWHAH
Column: pone.0046887.s002.xls-GRASS_meta_p_0305-Unnamed_14; pone.0046887.s001.xls-GRASS_meta_p_0305-Unnamed_14

Genes (30): ADCY3 AKT3 CALCRL CD22 CDK2 CSNK1D CYBB DOCK1 EPHA2 GUCY1A2 GZMA HLA-B HRAS KCNMA1 MAPK1 MYLK3 NDUFB2 NDUFS2 NRAS OR1M1 OR8B8 PLA2G5 PLCD1 RAC2 SRC STAM2 TBL1Y TNFRSF9 UBE2A WASL
Column: pone.0046887.s002.xls-GRASS_meta_p_0305-Unnamed_15; pone.0046887.s001.xls-GRASS_meta_p_0305-Unnamed_15

Genes (28): ADCY3 AP2A2 CDK2 CLDN4 DIAPH2 FAS FCER1G FLNA GNAS GNGT2 HLA-B HRAS IFNGR1 IL22RA1 MAPK1 NDUFA2 NDUFS2 NKX3-1 OR2H1 OR5M11 PLA2G5 PRPS2 S1PR2 SEMA6D SRC TP53 TRAF4 UBE2M
Column: pone.0046887.s002.xls-GRASS_meta_p_0305-Unnamed_16; pone.0046887.s001.xls-GRASS_meta_p_0305-Unnamed_16

Genes (20): ADCY3 CD14 GRK6 HGF HRAS IL12RB1 IL6ST KLRC2 LAMA3 MAPK1 NDUFA2 NKX3-1 OR13C8 OR13F1 PLA2G2A PLA2G5 POLR2D PPP2R5B RHOD SSTR2
Column: pone.0046887.s002.xls-GRASS_meta_p_0305-Unnamed_17; pone.0046887.s001.xls-GRASS_meta_p_0305-Unnamed_17

Genes (17): ADCY3 FGF13 GABRG1 HLA-B HRAS IFNLR1 IKBKG IL13RA1 IMPDH2 MAPK1 MYLK3 NRAS OR13C5 OR52W1 PLA2G5 POLR2A SRC
Column: pone.0046887.s002.xls-GRASS_meta_p_0305-Unnamed_18; pone.0046887.s001.xls-GRASS_meta_p_0305-Unnamed_18

Genes (12): ADCY3 ATF4 BMPR2 CCL4 GRIK3 HRAS IL15RA MAPK1 MYLK3 OR10H4 OR1C1 RAC2
Column: pone.0046887.s002.xls-GRASS_meta_p_0305-Unnamed_19; pone.0046887.s001.xls-GRASS_meta_p_0305-Unnamed_19

Genes (10): CALCRL CD14 FAS FLNA GNB2 HGF HRAS OR10G3 OR13C2 PRPS1
Column: pone.0046887.s002.xls-GRASS_meta_p_0305-Unnamed_20; pone.0046887.s001.xls-GRASS_meta_p_0305-Unnamed_20

Genes (9): CHRNB3 FGF13 IFNGR1 MYLK3 NRAS OR1N2 OR51G1 POLR2A XCL1
Column: pone.0046887.s002.xls-GRASS_meta_p_0305-Unnamed_21; pone.0046887.s001.xls-GRASS_meta_p_0305-Unnamed_21

Genes (7): AXIN1 DUSP4 IL12RB1 MAPK1 OR7G2 OR9G4 S1PR3
Column: pone.0046887.s002.xls-GRASS_meta_p_0305-Unnamed_22; pone.0046887.s001.xls-GRASS_meta_p_0305-Unnamed_22

Paper: PMC3464266
